Paper: PMC12894703
Gene lists read by software from the paper's tables and supplementary files (Rummagene). Names were converted to human gene symbols, whatever the organism studied; row order is not kept.

Column: 41467_2026_69195_MOESM1_ESM.pdf-3-C_maxn
Genes (8): C12orf57, C2, C3, C4A, C5, C6, C7, C9
